Source: Rummagene, which extracts columns of genes from supplementary tables. Genes are given as human symbols even where the study used another organism, and not in the table's order.

Genes (6): CLIC4 SIAH2 CLIC2 SLC22A4 CISD2 RPLP0
Column: EJHF-27-2313-s001.xlsx-Table_S1-Primer

Genes (24): HSCB ABAT RPS3 HSPA9 NUBP2 CIAPIN1 IBA57 NFU1 MAGEF1 ISCU GLRX3 NFS1 FXN CIAO1 ISCA2 CIAO2A CIAO3 DPYD ISCA1 CIAO2B NDOR1 NUBP1 NUBPL MMS19
Column: EJHF-27-2313-s001.xlsx-Table_S2-Unnamed_1; EJHF-27-2313-s001.xlsx-Table_S2-Unnamed_2

Genes (153): CYP17A1 SLC11A2 CYP4F8 CYP51A1 PTGS1 CYP2E1 SLC25A39 UGT1A4 BDH2 SLC48A1 CYP8B1 BLVRA CYP39A1 CYB5B PXDN CAT SDHD CYP2F1 PTGES2 CYP2A6 MB ALAD CYP2A7 CYP4F22 SUOX DUOX1 HBQ1 CYP2B6 GUCY1B1 CYP4V2 SLC25A38 PTGS2 EIF2AK1 CYP1A1 CYP4A22 HBE1 CYP27B1 CYP4F11 FLVCR1 CYCS NOS1 HBM CYP4Z1 DGCR8 PTGIS DUOX2 CYGB COX10 UROD NOX5 CYP2A13 FECH NFE2L1 GUCY1A2 CYP27A1 ALAS1 CYP4F3 HMBS UROS ADGB CYP1B1 FLVCR2 HMOX1 MPO STC2 IBA57 NOS3 UGT1A1 CYP2C19 CYP4A11 HEBP1 TSPO CYP11B2 CYB5A BACH1 HPX ABCB7 CYP26A1 CYP4F12 CYP4B1 AMBP STEAP4 FXN CYB5D2 TMEM14C FA2H CYP2C9 BLVRB CYP19A1 CYP11A1 CYP20A1 HEBP2 ALAS2 CYP2C8 IDO2 TBXAS1 HCCS CYP7B1 ATP5IF1 HBA2 CYP2U1 CYP11B1 NOS2 LPO CYP4X1 CYB5R4 PXDNL CYP2J2 CYP3A5 NR1D1 CYC1 CYP2C18 CYP24A1 SLC46A1 CYP1A2 HBG2 SRC CYP3A7 HBD GUCY1A1 CYB561D2 IDO1 CYP27C1 ABCB6 CYP7A1 CYP46A1 COX15 THAP4 HBB HBG1 CYP26B1 HRG EPX LOXHD1 HBZ HBA1 CYP2R1 CYP2W1 SRRD TPO CYBA CPOX NGB CYBB CYP26C1 CYP3A4 JAK2 CYP3A43 NOX4 CYP4F2 CYP2S1 SDHC PPOX
Column: EJHF-27-2313-s001.xlsx-Table_S2-Unnamed_7; EJHF-27-2313-s001.xlsx-Table_S2-Unnamed_8

Paper: PMC12765047
